Paper: PMC13798144
Gene lists read by software from the paper's tables and supplementary files (Rummagene). Names were converted to human gene symbols, whatever the organism studied; row order is not kept.

Column: MBT2-19-e70493-s001.xlsx-Genes_with_meiotic_function-S_cerevisiae_name
Genes (62): ADA2 ATAD5 ATRX AURKB BUB1 CD2BP2 CDC20 CDC45 CDC5L CDC73 CHEK1 DCLRE1A DMC1 DNA2 DTYMK FGF6 GINS3 GINS4 GIT1 GTF2H1 GTF2H3 MAP3K5 MCM2 MCM3 MCM4 MCM5 MCM6 MCM7 MLH1 MND1 MRE11 MSH2 MSH3 MXD3 NDC80 NPRL3 NUF2 ORC5 PAN2 PMS1 POLH RAD1 RAD17 RAD50 RAD51 RAD52 REC8 REV1 RFC3 RFC4 RFC5 RIMS4 SHPRH SMC5 SNF8 SPO11 THOC2 TICRR TOP3A TPP1 UBE2N UBE2V2

Column: MBT2-19-e70493-s001.xlsx-DEGs_with_meiotic_function-S_cerevisiae_name
Genes (33): ATAD5 ATRX BUB1 CDC20 CDC45 CDC5L CHEK1 DNA2 FGF6 GINS3 GINS4 GIT1 MAP3K5 MCM4 MCM5 MCM6 MLH1 MND1 MSH2 MXD3 NDC80 NUF2 ORC5 POLH RAD50 RFC3 RFC4 RFC5 SMC5 SPO11 TICRR TOP3A TPP1
